Paper: PMC8604730 (part 1 of 3)
Source: Rummagene, which extracts columns of genes from supplementary tables. Genes are given as human symbols even where the study used another organism, and not in the table's order.

Column: 41591_2021_1520_MOESM10_ESM.xlsx-Supplementary_Table_8-Unnamed_1
Caption: Within M4/M5-high tissues, genes encoding neutrophil-targeting CXCR1/CXCR2 ligands CXCL1, CXCL2, CXCL3, CXCL5, CXCL6 and CXCL**8**  Differentially expressed genes between M4/M5 groups within scRNA-seq clusters
Genes (1377): A2M, A4GALT, ABCA10, ABCA6, ABCA8, ABCA9, ABCB1, ABCF1, ABCG2, ABHD17C, ABL2, ABR, ABT1, ACACB, ACE, ACHE, ACO1, ACOT7, ACP5, ACSL4, ACTB, ACTG1, ACTG2, ACTN1, ACTR3, ADAM12, ADAM28, ADAM9, ADAMDEC1, ADAMTS2, ADAMTS4, ADAMTS6, ADAMTS7, ADAMTS8, ADAMTSL2, ADD3, ADGRE2, ADGRL2, ADGRL3, ADGRL4, ADH1B, ADIRF, ADM, ADRM1, AEBP1, AEN, AFF3, AGTR1, AHNAK2, AKAP12, AKAP13, AKR1B1, AKR1C1, ALDH1A1, ALDH6A1, ALKAL2, ALPL, AMOTL2, AMPD3, ANGPT1, ANGPTL2, ANGPTL4, ANKLE1, ANKRD28, ANKRD29, ANXA2, ANXA5, AP1S2, AP2S1, AP3M2, APBA2, APBB1IP, APBB3, APLP2, APOC1, APOE, AQP1, AREG, ARF4, ARF6, ARFGAP3, ARHGAP15, ARHGAP18, ARHGAP20, ARHGAP23, ARHGDIA, ARID5B, ARL4C, ARMCX1, ARPC1B, ARPC2, ARPC3, ARPC4, ARPC5, ARPC5L, ARRB1, ARRDC2, ARRDC3, ARRDC4, ARSG, ASB8, ASPA, ASS1, ATF3, ATF4, ATF6B, ATF7IP2, ATOSA, ATOX1, ATP13A3, ATP1A1, ATP1B1, ATP1B3, ATP2A2, ATP2B1, ATP2B4, ATP5F1E, ATP5MF, ATP5MG, ATP6V0B, ATP6V1D, ATP6V1E1, ATP6V1G1, B3GNT2, B3GNT3, BACE2, BAG3, BAMBI, BAP1, BASP1, BATF3, BCAP31, BCAR1, BCAT1, BCL3, BCL7B, BDH2, BFAR, BGN, BHLHE40, BICC1, BIN1, BIRC3, BMAL2, BMERB1, BMF, BMP2, BMP4, BMP5, BMP7, BMP8A, BMPER, BOK, BPGM, BTN2A2, BUD31, BZW1, C11orf96, C12orf75, C15orf61, C16orf89, C1QTNF1, C1QTNF2, C1QTNF6, C1QTNF7, C1R, C1S, C1orf198, C1orf35, C1orf54, C2, C3, CA12, CA4, CABP1, CACNA1C, CALM1, CALM3, CALU, CAMK4, CANX, CAPG, CAPN2, CAPZB, CARD19, CAT, CAV1, CAV2, CAVIN1, CAVIN2, CAVIN3, CBX3, CCDC102B, CCDC121, CCDC28B, CCDC3, CCDC68, CCDC71L, CCDC88C, CCL13, CCL2, CCL20, CCL21, CCL8, CCN1, CCN2, CCN3, CCN4, CCND1, CCT2, CD1D, CD24, CD248, CD276, CD302, CD320, CD36, CD4, CD40, CD74, CD82, CD9, CD93, CDC42EP1, CDC50A, CDH11, CDV3, CEBPB, CEMIP, CEMIP2, CERCAM, CERS4, CFB, CFDP1, CFH, CFI, CFL1, CHCHD10, CHCHD7, CHD3, CHI3L1, CHI3L2, CHLSN, CHMP1B, CHMP5, CHN1, CHRDL2, CHST15, CHST2, CHSY1, CIRBP, CISD1, CISD2, CKAP4, CKS2, CLCF1, CLDN11, CLEC11A, CLEC14A, CLEC2B, CLEC3B, CLIC1, CLIC3, CLIC4, CLSTN3, CLU, CMBL, CMTM7, CNDP1, CNIH1, CNN3, CNP, COBLL1, COL13A1, COL15A1, COL18A1, COL1A1, COL1A2, COL3A1, COL4A1, COL4A2, COL4A5, COL4A6, COL5A2, COL6A1, COL6A2, COL6A3, COL7A1, COL8A1, COLEC11, COLEC12, COLGALT1, COQ8A, COTL1, COX4I2, COXFA4L2, COXFA4L3, CPE, CPED1, CPVL, CPXM1, CRACR2B, CRBN, CREB5, CRY1, CRYBG3, CSAD, CSF3, CSGALNACT2, CSRNP1, CTHRC1, CTSB, CTSC, CTSH, CTSK, CTSS, CTTN, CTTNBP2, CXCL1, CXCL10, CXCL11, CXCL13, CXCL14, CXCL2, CXCL3, CXCL5, CXCL6, CXCL8, CXCR4, CYB561, CYB5A, CYBA, CYBRD1, CYCS, CYGB, CYP4F12, CYP4V2, CYS1, CYSLTR1, CYTL1, DAB2, DACH1, DAP, DAPK3, DBI, DBN1, DBNL, DCBLD1, DCHS1, DCN, DCUN1D5, DDAH1, DDAH2, DDHD1, DDIT4, DDX21, DENND11, DKK3, DLG5, DLL4, DMD, DNAJB11, DNAJB9, DOCK5, DPP4, DPYSL2, DPYSL3, DRAP1, DTX4, DUSP1, DUSP14, DUSP2, DUSP4, DUSP5, DYNLT1, DYRK3, DYSF, EBF1, ECE1, ECHDC2, ECSCR, EDIL3, EDNRA, EEF1B2, EEF1D, EEF1E1, EEF1G, EEF2, EFEMP1, EFEMP2, EFHD1, EFHD2, EFNA5, EGFL6, EGFL7, EGLN3, EIF2AK2, EIF3I, EIF4A1, EIF4A3, EIF4G1, EIF4G2, EIF5A, ELANE, ELK3, ELL2, ELMO1, ELOB, ELOC, EMC2, EMCN, EMILIN1, EMP1, EMP3, ENHO, ENO1, ENPP2, ENPP6, ENTPD1, ENTPD7, EPAS1, EPHA2, EPHX2, EPS8L1, EPSTI1, ERC1, ERCC1, EREG, ERI2, ERN1, ERRFI1, ESAM, ETF1, ETV6, EVA1A, EXOC6B, F2R, F3, FABP4, FABP5, FADS1, FAM107B, FAM162B, FAM167B, FAM20A, FAM20C, FAM3C, FAP, FASN, FBH1, FBLN1, FBXO17, FBXO32, FBXO8, FBXO9, FBXW4, FBXW5, FBXW7, FDCSP, FERMT2, FGF10, FGF23, FGFR4, FHIT, FHL2, FHL3, FIBIN, FILIP1L, FIP1L1, FJX1, FKBP10, FKBP1A, FKBP8, FLNA, FLOT1, FMNL3, FMOD, FNDC3B, FOXF2, FOXJ2, FOXK1, FOXM1, FOXP1, FRRS1L, FRZB, FSTL1, FTH1, FXYD1, FYN, FYTTD1, FZD1, G0S2, G3BP1, GALNT1, GALNT15, GAPDH, GAS1, GAS2L1, GAS6, GASK1B, GBGT1, GBP1, GBP2, GCH1, GCLC, GDI2, GDNF, GFRA1, GHITM, GIMAP4, GIMAP7, GINS2, GJA4, GK, GLI1, GLIPR1, GLIS3, GLP2R, GLRX, GLUD1, GMFG, GNAI2, GNL3, GOLIM4, GOLM1, GOLT1B, GPAT4, GPC4, GPM6B, GPR176, GPR63, GPR68, GPRC5B, GPX3, GPX7, GRAMD1A, GRAMD2B, GREM1, GRIA4, GSN, GSTM3, GSTM4, GSTM5, GUCY1A1, GUCY1A2, GULP1, HAAO, HACD4, HAPLN1, HAPLN3, HAS1, HCAR2, HDAC7, HDLBP, HECW2, HEG1, HELZ2, HES4, HEXB, HEY2, HGF, HHIP, HIF1A, HIF3A, HIGD1B, HINT3, HIVEP3, HLA-DPA1, HMGA1, HMGB2, HMGN2, HMOX1, HNRNPAB, HOXA10, HOXA6, HOXB5, HOXD8, HRH1, HS3ST3A1, HSD11B1, HSD17B14, HSP90AA1, HSP90AB1, HSP90B1, HSPA2, HSPA5, HSPA8, HSPD1, HSPE1, HSPH1, HTRA1, HTRA3, ID2, ID4, IER3, IER3IP1, IFI27, IFIT1, IFIT2, IFITM2, IFITM3, IFNAR2, IFNGR2, IGFBP2, IGFBP3, IGFBP4, IGFBP5, IGFBP6, IGFBP7, IL11, IL13RA2, IL15RA, IL27RA, IL32, IL33, IL34, IL6, IL6ST, IL7R, IMP4, INAFM1, INHBA, INMT, INSC, INSIG1, IRAG1, IRF9, ISG15, ISG20, ISLR, ITGA1, ITGA5, ITGA6, ITGAV, ITGB1, ITIH5, ITPKC, ITPR1, ITPRIP, JAM2, JCHAIN, JPT1, KBTBD3, KCNJ3, KCNS3, KCTD12, KDELR2, KDR, KDSR, KHDRBS3, KIAA0930, KIAA1217, KIAA1755, KIFC3, KITLG, KLF6, KLHL5, KMT2E, KPNA2, LAMA4, LAMC2, LAMP1, LAMP3, LANCL2, LAP3, LASP1, LBH, LCAT, LDHA, LDLRAD3, LGALS1, LGALS3BP, LIFR, LIMCH1, LIMS1, LIMS2, LIPA, LMBRD1, LMCD1, LMF2, LMNA, LOX, LOXL2, LPCAT4, LRMDA, LRP1, LRRC59, LRRC8C, LRRFIP1, LRRFIP2, LSAMP, LSP1, LTBP1, LURAP1L, LXN, LY6E, LYPLA1, MACROH2A1, MACROH2A2, MAD2L2, MAFB, MAFF, MAMDC2, MAMSTR, MANF, MAP1B, MAP1LC3B, MAP2K3, MAP3K20, MAP3K5, MAP3K8, MAP4K4, MAP7D1, MAPK1IP1L, MAPKAPK2, MAPRE1, MARCKSL1, MASP1, MATN2, MBOAT1, MCAM, MCOLN3, MCRIP1, MCTP1, MCTP2, MEDAG, MEIS1, MEOX1, MEST, METTL9, MFAP4, MGAT1, MGLL, MGST1, MICALL2, MMADHC, MMD, MME, MMP1, MMP11, MMP13, MMP14, MMP2, MMP3, MORF4L1, MOXD1, MPHOSPH6, MPHOSPH8, MPRIP, MPZL1, MRGPRF, MRPL12, MRPL14, MRPL32, MRPL33, MRPS12, MRPS6, MSANTD3, MSN, MT1E, MT1F, MT1M, MT2A, MTCH1, MTHFD2, MTUS1, MXRA8, MYB, MYDGF, MYL12A, MYL12B, MYL6, MYO10, MYO1B, MYOF, N4BP2L1, NAMPT, NANS, NAV2, NCAM1, NCKAP5, NCOA7, NDFIP2, NDRG1, NDRG2, NDUFAF4, NDUFS4, NECTIN2, NEGR1, NELFE, NEO1, NES, NFATC1, NFATC4, NFIL3, NFKBIA, NFKBIE, NHLRC3, NIBAN2, NICOL1, NID1, NINJ1, NKX2-3, NMD3, NME1, NMNAT3, NMUR1, NNMT, NOP58, NOTCH3, NOVA1, NPY, NR1H3, NR2F2, NR3C1, NR4A1, NRARP, NRIP3, NRP1, NT5DC2, NTN4, NUCB1, NUDT4, NUPR1, NXN, OAF, OBSCN, OCIAD2, OLFML1, OLFML3, OMA1, OR2I1, OSBPL10, OSBPL1A, OSMR, OSR1, OSR2, OTULINL, P2RX1, P2RY1, P2RY14, P2RY6, P3H4, P4HB, PABPC5, PAG1, PAK2, PALM2AKAP2, PANX1, PARM1, PCBP3, PCDH18, PCDH19, PCDH7, PCDH9, PCF11, PCOLCE, PDE1A, PDE1C, PDE4B, PDE7B, PDGFC, PDGFD, PDGFRB, PDHB, PDK4, PDLIM1, PDLIM2, PDLIM4, PDLIM7, PDPN, PEA15, PERP, PFKFB3, PFN1, PFN2, PGAM1, PGD, PGF, PGM2L1, PHACTR3, PHLDA2, PHYHD1, PICALM, PIK3IP1, PIM1, PIM3, PIP4K2A, PIP5K1B, PIP5K1C, PITPNC1, PITX1, PKDCC, PKIG, PKM, PLAC9, PLAG1, PLAGL1, PLAT, PLAU, PLAUR, PLD1, PLEKHA1, PLEKHH2, PLIN3, PLK3, PLPP3, PLSCR1, PLSCR4, PLTP, PLXND1, PMAIP1, POLA2, POLR2A, POLR2L, POMP, POSTN, PPA1, PPIA, PPIF, PPP1CA, PPP1R10, PPP1R14A, PPP1R14B, PPP1R18, PPP1R3C, PRCP, PRDM1, PRDX4, PRDX6, PRELID1, PRIM1, PRKAA2, PRMT1, PROM1, PROS1, PRPS2, PRR16, PRR5L, PRRX1, PRSS23, PRXL2A, PRXL2C, PSEN2, PSENEN, PSMA2, PSMB7, PSMD7, PSMD8, PSME2, PTBP1, PTCH1, PTGDR2, PTGER4, PTGES, PTGR3, PTGS1, PTGS2, PTMA, PTMS, PTN, PTPA, PTPN11, PTPN18, PTPRE, PTPRK, PXDN, PXMP2, PYCR2, QSOX1, R3HDM4, RAB10, RAB11B, RAB13, RAB18, RAB27A, RAB31, RAB32, RAB5C, RAB7A, RAC1, RAI14, RALGDS, RALY, RAMP1, RAMP2, RAMP3, RAN, RANBP1, RAP1A, RAP1B, RAPGEF5, RARRES2, RASIP1, RASL12, RASSF2, RBM3, RBM4, RBMS3, RBP1, RBP5, RBP7, RBX1, RCAN1, RCAN2, RCN1, RCN3, RCSD1, RDH10, RDX, RECK, REEP2, REEP5, RELB, REM1, REXO2, RFTN1, RGCC, RGS10, RGS16, RGS3, RGS5, RHOA, RHOC, RHOG, RHOQ, RHOU, RIN1, RIN2, RIPK2, RIPOR3, RNASE1, RND3, RNF112, RNF122, RNF145, RNF187, RNF24, RNF7, ROBO1, ROR2, RPL10, RPL39, RPLP0, RPLP1, RPN2, RPS10, RPS2, RPS9, RPSA, RRAD, RRBP1, RSBN1L, RSPO3, RSRP1, RTN4, RUFY2, RUNX1, S100A10, S100A11, S100A3, SAMD12, SAT1, SBNO2, SCARA3, SCARA5, SCD, SCPEP1, SCT, SCUBE1, SCUBE2, SDC2, SDCBP, SDF2L1, SEC11A, SEC23A, SEC61A1, SEC61G, SELENBP1, SELENOM, SELENOP, SELP, SEM1, SEMA3A, SEMA3B, SEMA3D, SEMA5A, SEMA6D, SEPTIN11, SEPTIN4, SERBP1, SERINC5, SERP1, SERPINB9, SERPINE1, SERPINF1, SERPINH1, SERPINI1, SFRP1, SFT2D1, SGCB, SGCE, SGIP1, SGK1, SGPL1, SH3BGRL2, SHB, SHISA2, SHROOM4, SIDT2, SIPA1L1, SIPA1L2, SIRPA, SKAP2, SLC14A1, SLC16A3, SLC16A4, SLC1A5, SLC20A1, SLC25A39, SLC29A1, SLC36A4, SLC39A14, SLC39A6, SLC39A7, SLC39A8, SLC43A2, SLC46A3, SLC49A3, SLC4A7, SLC5A3, SLC6A6, SLC75A1, SLC7A1, SLC9A9, SLCO1C1, SLCO2A1, SLCO2B1, SLIT2, SLITRK6, SMAD3, SMARCB1, SMIM3, SMOC1, SMOX, SMYD4, SNAPC1, SNCAIP, SNRPB, SNRPD1, SNRPE, SNX10, SNX6, SNX9, SOCS1, SOCS2, SOD2, SOD3, SOX18, SOX6, SP110, SPARCL1, SPATA6, SPATS2L, SPG21, SPHK1, SPOCK2, SPON2, SPRY1, SPSB1, SQOR, SRGAP2, SRGN, SRM, SRPX, SRSF1, SRSF2, SSBP2, SSNA1, SSRP1, ST3GAL4, ST6GALNAC3, ST8SIA4, STC1, STEAP1, STEAP2, STIM2, STK17B, STK38L, STRAP, STXBP6, SUB1, SUDS3, SULF1, SULF2, SURF4, SUSD6, SVIL, TACC1, TAF13, TAF7, TAFA2, TAPBP, TARS1, TAX1BP3, TBC1D10A, TBC1D2B, TCP1, TDO2, TEAD4, TECR, TEK, TESC, TFAP2C, TFF3, TFPI, TFPI2, TFRC, TGFB1, TGFB1I1, TGFB3, TGFBI, TGM2, THBS1, THRB, THSD4, THY1, TIMM10, TIMM17A, TIMP1, TKT, TLCD1, TM4SF1, TMA7, TMED2, TMEM100, TMEM132A, TMEM144, TMEM150C, TMEM158, TMEM165, TMEM167A, TMEM176A, TMEM176B, TMEM183A, TMEM200C, TMEM237, TMEM273, TMEM47, TMEM51, TMEM88, TMEM98, TMSB10, TMSB4X, TMT1A, TMX3, TNC, TNFAIP2, TNFAIP3, TNFAIP6, TNFRSF11B, TNFRSF12A, TNFRSF21, TNFSF10, TNFSF11, TNIP1, TNIP2, TNIP3, TNS2, TNS3, TOB1, TOM1, TOP1, TOX, TP53I3, TP53RK, TPGS1, TPI1, TPM2, TPM4, TPPP3, TRAPPC3, TRIB1, TRIB2, TRIL, TRIM13, TRIM47, TRIM8, TRIOBP, TRMT10B, TSC22D1, TSHZ2, TSPAN11, TSPAN15, TSPAN18, TSPAN33, TSPAN5, TTLL7, TTYH3, TUBB, TUBB2A, TUBB6, TUSC3, TWIST1, TWIST2, TWSG1, TXNIP, TYMP, UACA, UAP1, UBB, UBE2A, UBE2D1, UBE2D3, UBE2E1, UBE2I, UBE2J1, UBE2L3, UBE2L6, UBXN6, UGCG, UGDH, UNC5C, UQCC2, UQCRC1, UQCRFS1, USB1, VAMP5, VAMP8, VANGL1, VAPA, VASH1, VASN, VASP, VCAM1, VCL, VDAC1, VGLL3, VIM, VMP1, VNN2, VPS37A, WAPL, WARS1, WBP1L, WDR1, WFDC1, WFDC2, WIPI1, WNT2, WNT2B, WNT4, WNT5A, WTAP, XBP1, YAP1, YIF1A, YKT6, YPEL5, YWHAE, YWHAG, YWHAH, ZC2HC1A, ZCCHC17, ZDHHC14, ZEB1, ZEB2, ZFAND2A, ZMYM1, ZNF302, ZNF37A, ZNF407, ZNF469, ZNF536, ZNF649, ZNF66, ZYX

Column: 41591_2021_1520_MOESM7_ESM.xlsx-MNP_vs_neutrophil-Differential_gene_expression_analysis_DESeq2_between_bulk-sorted_cell_populations
Caption: a,b, Expression of modules M4 and M**5**  Differential gene expression: stroma, neutrophils and MNPs
Genes (1364): AAMP, AARSD1, ABCA1, ABCA13, ABCA6, ABCB4, ABHD11, ABHD2, ABHD6, ABL2, ABTB1, ACP3, ACSL1, ACSM1, ACTG1, ADA2, ADAM19, ADAM8, ADAMTS8, ADAP2, ADCY6, ADGRE5, ADGRG1, ADGRG3, ADH1C, ADM, ADPGK, AFF3, AGAP3, AGO3, AGPAT2, AGPAT3, AGR2, AGTRAP, AHR, AKAP10, AKAP13, AKAP9, AKIRIN1, AKTIP, ALDH1B1, ALDOA, ALG13, ALOX15, ALOX5AP, ALPK2, ALPL, ANGPTL7, ANKLE1, ANKRD12, ANKRD28, ANKRD33B, ANKRD36, ANKRD44, ANO10, ANP32A, ANXA11, ANXA3, AOAH, AP1M2, AP1S2, AP5B1, APBB3, APLP1, APOBEC3B, AQP9, ARAP3, ARF1, ARF4, ARFIP1, ARGLU1, ARHGAP17, ARHGAP22, ARHGAP25, ARHGAP31, ARHGAP9, ARHGEF2, ARHGEF6, ARID1A, ARL10, ARL17B, ARL5B, ARLN, ARPC5, ARRDC2, ASF1B, ASGR1, ASGR2, ASH1L, ASPRV1, ATAD2B, ATF5, ATP1B3, ATP2B1, ATP5F1A, ATP5F1B, ATP5F1D, ATP6V0B, ATP8B4, ATRX, ATXN2L, ATXN7, AURKAIP1, B2M, B3GALT9, B3GNT3, B3GNT7, B3GNT8, B4GALT5, B9D2, BACH2, BAD, BANK1, BASP1, BATF2, BCAP31, BCL2A1, BCL3, BCL6, BCLAF1, BDH1, BDP1, BEND5, BIN3, BIRC3, BIRC6, BLK, BLTP1, BLTP2, BMF, BPTF, BRD2, BRI3, BRMS1, BRPF1, BST1, BTAF1, BTG2, BTK, BTLA, BTN2A2, BUD31, BZW2, C16orf54, C1GALT1, C1orf226, C5AR1, C5AR2, C9orf152, CACNA1E, CACNA2D3, CALM1, CALM3, CAMP, CANT1, CAPN1, CAPN5, CARS1, CASC3, CBARP, CBLC, CBX6, CC2D2B, CCDC200, CCDC47, CCDC57, CCDC71L, CCDC88A, CCL17, CCL22, CCL5, CCNG1, CCNI, CCNJL, CCNT1, CCR2, CCR6, CCR7, CD19, CD1A, CD1C, CD1D, CD1E, CD207, CD22, CD247, CD2BP2, CD300E, CD33, CD36, CD3D, CD4, CD46, CD52, CD55, CD74, CD80, CD82, CD83, CD84, CD86, CDA, CDC42EP2, CDKN2D, CEACAM3, CEBPB, CELF1, CEP128, CEP152, CEP170, CEP19, CEP350, CEP85L, CERKL, CFAP92, CFL1, CHCHD2, CHD1, CHD6, CHD9, CHGA, CHMP1A, CHMP2A, CHMP3, CHMP5, CIITA, CIROZ, CIRSR, CKAP4, CKLF, CKMT1A, CKMT1B, CLASRP, CLCA1, CLCN6, CLDN1, CLDN3, CLDN4, CLDN7, CLEC10A, CLEC2B, CLEC2D, CLEC4D, CLEC4E, CLEC6A, CLIC1, CLIP1, CLTB, CMTM2, CMTM4, CNBP, CNN2, CNOT4, CNPY3, CNTNAP3, CNTRL, COA3, COG5, COL19A1, COLGALT2, COPA, COPS3, COX20, COX5B, COX7A2, COXFA4L3, CPD, CPPED1, CPVL, CR2, CRACR2B, CREB5, CREBL2, CRLF2, CSAD, CSF1R, CSF2RA, CSF2RB, CSF3R, CSNK1A1L, CST3, CST7, CTBS, CTSD, CTSH, CTTNBP2, CWF19L2, CXCL1, CXCL8, CXCR1, CXCR2, CXCR5, CYBB, CYP4F3, CYSTM1, DAB2, DAP, DAPK1, DAZAP2, DCXR, DDC, DDHD1, DDR1, DDT, DDX18, DDX21, DDX27, DDX46, DECR1, DEDD2, DEFA3, DENND10, DENND1A, DENND6A, DGAT2, DHCR24, DHRS3, DHRS7, DMAC1, DMTF1, DMXL2, DNAI2, DNAJA4, DNAJB4, DNAJC13, DNASE1L3, DNMT1, DOCK10, DOCK2, DOCK8, DPH1, DPP10, DRC1, DSC2, DSTN, DUSP1, DUSP2, DYNC2I2, DYNLT1, DYSF, EDEM1, EEF1D, EEPD1, EHD1, EIF1, EIF3K, EIF4A1, EIF4E3, EIF5, EIF6, ELAPOR1, ELMO1, ELOB, EMILIN2, EML4, ENY2, EPB41L3, EPCAM, EPGN, EPHA1, EPHB1, EPHB3, EPHB4, EPM2AIP1, EPS8L2, EREG, ERGIC1, ERICH1, ERN1, ERO1B, ETFB, ETS2, ETV7, EVC, EVI2B, EVI5, EVI5L, EVL, EXOC3L1, EXPH5, F2RL1, F5, FAM120B, FAM133B, FAM168A, FAM3D, FAM8A1, FAR2, FBXL5, FCAR, FCER1A, FCER2, FCGR2A, FCGR3B, FCHSD2, FCRL1, FFAR2, FFAR3, FGD2, FGD3, FHOD1, FILIP1, FIS1, FKBP15, FKBP8, FLOT1, FLOT2, FLT3, FMNL3, FNBP1, FNBP4, FNIP1, FNIP2, FOLR3, FOS, FOSB, FPR1, FPR2, FPR3, FRAT2, FSCN1, FTH1, FTL, FUS, FUT3, FUT7, FYTTD1, FZD1, FZD2, G0S2, GAB3, GABARAP, GABARAPL1, GABARAPL2, GABRB2, GALNT5, GALR2, GAPDH, GASK1B, GBGT1, GCA, GDF15, GFRA2, GGTA1, GINS4, GIPC1, GJB1, GJB3, GLA, GLIPR2, GLS, GLT1D1, GMFG, GMPPA, GNA12, GNAS, GNB2, GNG10, GNG5, GNLY, GOLGA8A, GON4L, GORASP1, GPR132, GPR137B, GPR18, GPR183, GPR27, GPSM3, GPX2, GRIK1, GRK3, GSAP, GSR, GUK1, GYG1, GYPE, GZMA, GZMM, H1-10, H2AC20, H2AC6, H2AZ1, H2BC12, H2BC4, H2BC8, H3-3A, H3-3B, H3-5, H3C12, H4C1, HAL, HBEGF, HCAR2, HCAR3, HDAC9, HECTD4, HEPACAM2, HERC1, HES1, HIC1, HIVEP3, HLA-B, HLA-C, HLA-DMA, HLA-DOA, HLA-DPA1, HLA-DPB1, HLA-DQA1, HLA-DQA2, HLA-DQB1, HLA-DQB2, HLA-DRA, HLA-DRB1, HLA-E, HMCN2, HNRNPA3, HNRNPD, HNRNPH2, HNRNPU, HNRNPUL1, HOOK3, HPCAL1, HSBP1, HSD17B11, HSDL2, HSP90AA1, HSPA1A, HSPH1, HTATIP2, ICAM3, ICOSLG, IDO2, IER2, IER5, IFFO1, IFI30, IFI6, IFIT1, IFIT2, IFIT3, IFITM1, IFITM2, IFITM3, IGF2R, IL10RA, IL15, IL18BP, IL18RAP, IL1R2, IL1RAP, IL1RN, IL21R, IL27RA, IL2RB, IL3RA, IL4I1, IL7R, ILF2, INHBA, INKA2, INO80, INPP4A, INPP5D, INPPL1, INTS5, INTS6, INTS6L, IPO4, IRAG2, IRF2BP1, IRF8, ISG15, ISG20, ISOC2, ITGA4, ITLN2, ITM2B, ITM2C, ITPR1, ITPR2, ITSN2, JHY, JPT1, JTB, JUNB, JUP, KATNAL1, KCNE3, KCNIP2, KCNJ15, KCNK6, KCNMB1, KCTD12, KCTD18, KDM2B, KDM5A, KIAA0040, KIAA0930, KIAA1614, KIF12, KIR2DS4, KIRREL2, KLHL5, KLHL8, KLK1, KLK12, KLRD1, KMT2A, KMT2C, KMT5A, KPNA5, KPNB1, KRT18, KRT19, KRT23, KY, LAMP3, LAMTOR4, LAMTOR5, LBR, LCN2, LCORL, LDLRAD4, LEFTY1, LEKR1, LENG8, LGALS2, LGR6, LILRA2, LILRB1, LILRB5, LIMK2, LIMS1, LIN7A, LITAF, LMNB1, LMO2, LPAR6, LRCH3, LRG1, LRP10, LRP5, LRRC8C, LRRC8D, LRRK1, LST1, LTB, LTF, LUC7L3, LXN, LY75, LY86, LY96, LYPLA2, LYRM1, MACF1, MACROH2A1, MAD2L1, MAF, MAFB, MALT1, MANSC1, MAP1LC3A, MAP2K1, MAP2K3, MAP3K9, MAP4K1, MAP7D3, MAPK13, MAPK3, MARCHF1, MARCO, MARK3, MARVELD2, MASTL, MBNL1, MBOAT2, MBOAT7, MCEMP1, MDM4, MED13L, MED16, MEF2A, MEF2C, MFHAS1, MGAM, MGST1, MICAL1, MIDEAS, MIEN1, MINAR1, MINDY1, MIS18BP1, MLF2, MME, MMP13, MMP25, MNDA, MOB1B, MON2, MOSPD1, MPC2, MPEG1, MPHOSPH8, MPP7, MPZL3, MRC1, MRPL35, MS4A1, MS4A14, MS4A4E, MS4A7, MSRB1, MSS51, MTCH1, MTCL2, MTDH, MTHFS, MTNR1A, MTO1, MTOR, MTPN, MTX1, MUC1, MVP, MXD1, MXD3, MYADM, MYCBP2, MYL12A, MYL12B, MYL6, MYO5B, MYO9B, MYOM1, N4BP2L1, N4BP2L2, NADK, NAF1, NANS, NAP1L1, NAPRT, NAT2, NATD1, NAV1, NBPF10, NBPF14, NBPF19, NBPF8, NCF1, NCF4, NCKAP1L, NCOA3, NCOR2, NCR1, NDRG2, NDUFA10, NDUFB11, NDUFB3, NDUFB6, NDUFB7, NECAB2, NEMF, NFAM1, NFE2, NFE2L3, NFIL3, NFKB1, NFKBIA, NFKBID, NFU1, NGFR, NHERF1, NHSL2, NIBAN1, NIBAN3, NINJ1, NINJ2, NIPAL1, NIPSNAP3B, NKG7, NKTR, NLRP12, NLRP6, NMI, NOL8, NOP10, NOP53, NOPCHAP1, NOTCH1, NPFFR1, NPIPB11, NPIPB12, NPIPB4, NPIPB5, NPL, NR4A2, NR4A3, NRBF2, NRROS, NSUN6, NUDT3, NUMB, NUP214, NUP62, NXF1, OAZ1, OFD1, OGA, OLFM4, OLR1, OR5B21, ORM1, OSM, OSTF1, OTUB2, P2RX5, P2RX7, P2RY12, P2RY13, PABPC1, PABPC3, PABPC4, PABPN1, PADI2, PADI4, PALD1, PANX2, PARD6A, PARVB, PAX5, PCBP1, PCSK1N, PDCD1, PDE1B, PDE7A, PDHA1, PEA15, PEAK3, PECAM1, PEF1, PELI2, PER1, PFDN5, PGAM1, PGD, PGLYRP1, PGM1, PGS1, PHACTR1, PHC2, PHIP, PHKA1, PHOSPHO1, PHYKPL, PI3, PID1, PIGR, PIKFYVE, PIP4K2A, PIP5K1C, PISD, PJVK, PKP3, PLA2G4A, PLBD2, PLD4, PLEK, PLEKHG2, PLEKHO1, PLIN5, PLP2, PLXDC2, PLXND1, PNISR, PNN, POU2F2, PPCDC, PPIP5K2, PPP1CA, PPP1R3B, PPP1R3G, PPP4C, PRDM1, PRDM16, PRDM2, PRDX4, PRDX5, PRELID1, PRF1, PRKAR2B, PRKCE, PRKCZ, PRKD2, PRMT9, PROK2, PRP4K, PRPF19, PRPF38B, PRR13, PRR14L, PRR7, PRRC2C, PRSS8, PRXL2B, PSD, PSMB1, PSMB3, PSMB8, PSMB9, PSRC1, PTGS1, PTK2B, PTMS, PTP4A1, PTP4A3, PTPN1, PTPN22, PTPRE, PTPRH, PTPRR, PTTG1IP, PUS10, PVR, PXN, PYGL, QPCT, R3HCC1L, R3HDM4, RAB11FIP1, RAB1B, RAB27A, RAB2A, RAB37, RAB3D, RAB4B, RAB5IF, RAB6C, RABAC1, RAC1, RAC2, RAD52, RAD9A, RALB, RALBP1, RANBP2, RAP2A, RAPSN, RASA1, RASA3, RASAL3, RASGEF1B, RASGRP3, RASGRP4, RASSF3, RASSF4, RASSF7, RBBP6, RBCK1, RBFOX3, RBM25, RBM26, RBM6, RBP7, REL, RELA, RELN, RENBP, REPS2, REV3L, RFTN1, RGL4, RGMB, RGS1, RGS10, RGS13, RGS2, RHBDF2, RHBDL2, RHEBL1, RHOG, RIC1, RIPK2, RIPOR2, RLIM, RNASE2, RNASET2, RNF125, RNF128, RNF13, RNF149, RNF167, RNF19A, RNF24, RNMT, ROPN1L, RPL19, RPL23, RPL26, RPL28, RPL36A, RPL38, RPS11, RPS15A, RPS16, RPS20, RPS27, RPS6KA1, RREB1, RSAD2, RSKR, RTF2, RTL5, RTN3, RUFY3, RUNX3, S100A11, S100A12, S100A16, S100A4, S100A6, S100A8, S100A9, S100B, S100P, S1PR4, SAAL1, SACS, SAFB2, SAMHD1, SCAF11, SCAPER, SCIMP, SCN2B, SCN4B, SCRT2, SDC1, SDCBP, SDCCAG8, SDS, SECTM1, SELL, SELPLG, SEMA6B, SEPTIN6, SERINC2, SERP1, SERPINA1, SERPINB9, SETD6, SETDB2, SFMBT1, SFN, SFPQ, SFT2D2, SFXN5, SH2B3, SH2D4A, SH2D6, SH3GLB1, SH3PXD2B, SHISA5, SHISAL2A, SHKBP1, SIAH1, SIGLEC1, SIGLEC11, SIGLEC12, SIRPB1, SLA, SLC11A1, SLC12A1, SLC12A2, SLC19A1, SLC20A1, SLC22A4, SLC25A11, SLC25A19, SLC25A37, SLC25A40, SLC25A5, SLC2A6, SLC31A2, SLC43A3, SLC44A2, SLC45A4, SLC46A2, SLC4A3, SLC4A7, SLC5A3, SLC7A4, SLC8A1, SLC9A7, SLFN11, SLFN12, SLPI, SLTM, SLX4, SMAGP, SMARCA2, SMG6, SMIM33, SMOC1, SMPDL3B, SMS, SMURF2, SNAI1, SNPH, SNX29, SON, SORL1, SP140, SP140L, SPATA2L, SPDYA, SPDYE1, SPDYE2, SPDYE6, SPEN, SPINDOC, SPINT1, SPINT2, SREK1, SRGAP2B, SRGN, SRRM1, SRRM2, SRSF12, SRSF2, SSC5D, ST3GAL4, ST3GAL5, ST3GAL6, STAB1, STAP2, STARD10, STAT5B, STEAP4, STK40, STX10, STX3, STX6, STXBP2, SUGP2, SULF2, SULT1B1, SURF4, SUSD3, SWAP70, SYAP1, SYF2, SYN1, SYNE3, SYNE4, SYNRG, TAF3, TAGAP, TAGLN2, TALDO1, TAMALIN, TAOK3, TASOR2, TBC1D5, TBC1D8, TBC1D9B, TBK1, TCF4, TCOF1, TDP2, TDRD6, TEC, TET2, TET3, TEX14, TEX264, TFEC, TFF3, TGFB1, TGM3, THAP8, THEM6, THOC2, THOP1, TIMM17B, TKT, TLE3, TM4SF5, TMBIM1, TMBIM6, TMC8, TMCC1, TMEM106A, TMEM120A, TMEM131, TMEM131L, TMEM140, TMEM154, TMEM163, TMEM184C, TMEM222, TMEM255A, TMEM52B, TMEM59, TMEM70, TMEM91, TMEM92, TMPRSS4, TMSB10, TMX4, TNFAIP6, TNFAIP8, TNFRSF10C, TNFRSF1A, TNFSF10, TNFSF14, TNFSF9, TNIP3, TNNI2, TNRC6A, TNRC6B, TOLLIP, TOP3A, TP53I11, TPD52L2, TPI1, TPM3, TPP1, TPRG1L, TPT1, TRA2A, TRA2B, TRAF1, TRAP1, TREM1, TREML2, TRIB1, TRIM13, TRIM38, TRPM2, TRPM7, TRPS1, TSC22D3, TSEN34, TSG101, TSPO, TSPOAP1, TSPYL2, TSPYL5, TST, TSTD1, TTC22, TTC3, TTF2, TTLL3, TTN, TTPA, TTYH3, TUBA1A, TUBA1C, TUBA4A, TUBB4B, TUFM, TUFT1, TULP2, TUT4, TVP23A, TVP23C, TXN, TXN2, TXNDC17, TXNIP, TYMP, TZMP1, U2AF1L4, UBALD2, UBAP2L, UBC, UBE2B, UBE2D1, UBE2E2, UBE2R2, UBE2S, UBXN2B, UCP2, UFD1, UGT2A3, UGT2B15, UGT2B17, UGT8, ULBP1, UNC5D, UNG, UPF2, UQCR11, UQCRC1, USB1, USP10, USP34, USP36, USP51, UST, UTRN, UVRAG, VAMP1, VAPA, VASH1, VASP, VCAN, VEGFA, VENTX, VIM, VNN2, VPS13B, VPS13C, VPS37B, VPS9D1, VSIR, WASHC4, WBP2, WDFY2, WDFY4, WFDC2, XCR1, XPO6, XYLT1, YBX3, YIPF3, YME1L1, YPEL3, YWHAZ, ZBED11, ZBTB20, ZBTB46, ZBTB7C, ZC3H12D, ZC3H13, ZDHHC12, ZDHHC18, ZDHHC19, ZEB2, ZFAND5, ZFC3H1, ZFP36, ZFP69B, ZFYVE16, ZMYND8, ZNF10, ZNF100, ZNF106, ZNF154, ZNF155, ZNF264, ZNF276, ZNF292, ZNF331, ZNF37A, ZNF449, ZNF467, ZNF469, ZNF804A, ZNHIT6, ZRANB2, ZYX
